Paper: PMC8028707 (part 2 of 5)
Gene lists read by software from the paper's tables and supplementary files (Rummagene). Names were converted to human gene symbols, whatever the organism studied; row order is not kept.

Column: 12864_2021_7505_MOESM1_ESM.xlsx-Supp_T4_archaic_modern_human-Unnamed_1
Genes (995): AAK1, ABCA1, ABCA13, ABCA4, ABI3BP, ABLIM2, ABTB2, ACACA, ACAP3, ACLY, ACOT9, ACSF2, ACSL3, ACSL6, ACSS1, ACSS3, ACYP2, ADAM12, ADAMTS12, ADAMTS6, ADAR, ADARB1, ADGRA2, ADGRG6, ADGRL3, ADGRV1, ADK, AFAP1L2, AFF1, AFF3, AGAP1, AGBL4, AGMO, AGT, AK5, AKAP1, AKAP12, AKAP6, AKNAD1, ALDH1A2, ALG14, ALPK2, AMZ1, ANK1, ANK2, ANK3, ANKFN1, ANKRD11, ANKRD33B, ANKRD44, ANKRD46, ANKS1A, ANO4, ANXA2, ANXA4, AP3S2, APBA1, APCDD1, APP, ARAP1, ARHGAP10, ARHGAP15, ARHGAP18, ARHGAP22, ARHGAP24, ARHGAP26, ARHGAP28, ARHGAP29, ARHGAP6, ARHGAP8, ARHGEF3, ARID1A, ARID1B, ARID4B, ARMC9, ARMH4, ARPIN-AP3S2, ARSB, ASAP2, ASIC2, ASPM, ASPSCR1, ATAD2B, ATF6, ATG16L2, ATG7, ATP10D, ATP2A2, ATP2B2, ATP2B4, ATP8B2, ATP8B4, ATXN1, ATXN7L1, AUTS2, B4GALT6, BACH1, BACH2, BAIAP2, BANK1, BASP1, BBX, BCAR3, BICC1, BIN1, BMP6, BMPER, BMPR1B, BNC2, BRD4, BRF1, C12orf75, C16orf95, C18orf32, C1QTNF6, C1QTNF7, C1orf105, C1orf21, C1orf226, C8orf34, CACHD1, CACNA1A, CACNA1C, CACNA2D3, CACNB4, CADM2, CALD1, CAMK1D, CAMK2A, CAMK2G, CAMK4, CAMTA1, CAV2, CBLB, CCBE1, CCDC12, CCDC40, CCDC6, CCDC85C, CCDC88C, CCNG2, CCNY, CD44, CD96, CDC42BPB, CDC42EP3, CDH11, CDH13, CDH18, CDH2, CDH4, CDK14, CDK6, CDKL3, CDYL, CDYL2, CELF2, CELF4, CELSR1, CEMIP, CENPA, CEP112, CEP128, CFAP61, CHCHD3, CHD6, CHD7, CHD9, CHKA, CHMP4B, CHN2, CHRNB2, CHSY1, CHURC1-FNTB, CLASP1, CLDN11, CLDN19, CLEC16A, CLIP2, CLMN, CLN8, CLSTN2, CLTC, CMIP, CMSS1, CNST, CNTNAP2, COG5, COL18A1, COL1A2, COL21A1, COL23A1, COL4A2, COL5A2, COMMD1, COMMD10, CORO1C, CORO7, CORO7-PAM16, CPNE5, CPNE7, CPQ, CPTP, CPVL, CREB5, CRIM1, CRISPLD2, CROCC, CRPPA, CSGALNACT1, CSNK1E, CTDSPL, CTIF, CTNNA1, CTSB, CUBN, CUEDC1, CUL3, CUX1, CWC27, CXXC5, CYB5R2, CYFIP2, CYRIA, DAZAP1, DCBLD2, DCLRE1C, DDAH1, DDX10, DENND1A, DENND3, DGKD, DGKG, DGKI, DGLUCY, DIP2B, DIP2C, DIS3L2, DKK2, DLG2, DLG5, DMD, DNAJC17, DNM3, DOCK4, DOCK8, DPF3, DPH6, DPYS, DSTYK, DTNB, DYM, EBF1, ECI2, EEF2, EFNA5, EGFLAM, EGFR, EGLN1, EHMT1, EIF2B5, ELAPOR2, ELL, EML4, EML6, ENOX1, ENTPD7, EPB41L1, EPB41L5, EPHA5, EPHB1, EPS8L2, ERC1, ERC2, ERGIC1, ERI1, ERICH1, ESM1, ESR1, ETS1, ETV6, EXD3, EXOC4, EXOC6B, EXOSC3, EXOSC7, EXPH5, EXT1, EYA2, F2RL2, FAM110B, FAM171A1, FAM227B, FAM53B, FBN1, FBXL17, FBXW8, FCHSD2, FDFT1, FEZ2, FGF7, FGFR2, FGGY, FHIP1A, FHIT, FILIP1L, FIP1L1, FLII, FMNL2, FMNL3, FNDC3B, FNTB, FOXJ3, FOXN3, FOXO1, FOXP1, FRMD4B, FRMD5, FRMPD4, FSBP, FSCN2, FSTL1, FTO, FYN, FZR1, GAB2, GALNT1, GALNT10, GALNT16, GALNT2, GALNTL6, GAS7, GATAD2A, GDPD5, GFOD1, GHRHR, GIPC2, GIT1, GLI2, GLI4, GLIS1, GLIS3, GMDS, GNA11, GNA12, GNAQ, GNB1, GNG2, GNG7, GPC6, GPR108, GPR137, GPR75-ASB3, GRAMD1B, GRAMD4, GRAP2, GRIN2C, GRPEL1, GSE1, GSG1L, GSK3B, HBE1, HBG2, HBS1L, HDAC9, HECW2, HERC3, HHIPL1, HIF1A, HIP1, HIPK2, HIVEP2, HIVEP3, HK2, HLA-DQB1, HM13, HMGA2, HNF4A, HOXA3, HPCAL1, HRH1, HS1BP3, HS2ST1, HS6ST1, HSF1, HTR7, HTRA3, HUS1, ICA1L, IDS, IFI16, IFT80, IGF1R, IGFBP5, IGFBP7, IGSF21, IKZF2, IL16, IL1R1, IL1R2, IMMP2L, INAVA, INO80, INPP4A, INPP4B, INSC, IQCJ-SCHIP1, IQCK, IQGAP2, IQSEC1, IRAG1, IRX5, ITGA1, ITGA2, ITGB1, ITGB2, ITGB4, ITGBL1, JARID2, JAZF1, JPH2, JPH3, KALRN, KAT6B, KATNIP, KCNAB2, KCNE4, KCNJ15, KCNJ6, KCNMA1, KCNMB2, KCNQ1, KCNS3, KDM4B, KDM4C, KIAA0825, KIF13B, KIF26B, KIF6, KITLG, KLF2, KLHDC4, KLHL29, KLHL32, KRABD1, KSR1, LAMA3, LAMA5, LAMC1, LAMC2, LAMC3, LCLAT1, LDLRAD4, LEPR, LHFPL2, LHFPL6, LITAF, LMNB2, LMO7, LNX1, LPCAT1, LPP, LRBA, LRCH1, LRMDA, LRRC28, LRRC8C, LRRFIP2, LRRK1, LSAMP, LTBP2, LYN, LYPD6, LYPD6B, LYST, MAGI1, MAMDC2, MAML2, MAML3, MAN1C1, MAP1B, MAP3K4, MAP4, MAP4K4, MAPK10, MAPK8, MAPKAPK3, MAPRE2, MAPRE3, MAST2, MBD2, MBD5, MBNL1, MBNL2, MCC, MCU, MEAK7, MED13L, MED27, MED31, MEF2C, MERTK, MET, METTL8, MFHAS1, MFSD12, MGA, MGAT1, MGAT5, MGLL, MGRN1, MICAL2, MICAL3, MIEF2, MINDY4, MINK1, MKLN1, MLIP, MLXIP, MOB3B, MPRIP, MRGPRG, MRPL49, MRPS22, MRPS25, MRTFA, MSI2, MSN, MSRA, MSRB3, MTF1, MTHFD2L, MTMR9, MTSS1, MX1, MXRA7, MYH7B, MYH9, MYLK, MYO10, MYO19, MYO1E, MYO5A, MYO5B, MYO9A, MYRIP, NAALADL2, NAB1, NAV1, NAV2, NCK1, NCKAP5, NCOA6, NDUFS8, NECAB3, NEDD4L, NEK6, NF1, NFASC, NFATC2, NFIA, NFIB, NHSL2, NID1, NID2, NIN, NKAIN2, NKD1, NLN, NLRP1, NMD3, NMT1, NOL4L, NOS1AP, NOTCH1, NPLOC4, NR2C2, NR3C1, NR5A2, NR6A1, NRCAM, NREP, NRG1, NRP2, NSD3, NSMAF, NSMCE1, NSMCE2, NTM, NTN1, NTRK3, ODAD4, OLA1, OPCML, OXR1, PACS2, PAG1, PAK4, PAM, PAPPA2, PAQR5, PARD3, PARD3B, PARD6B, PARVA, PARVB, PATJ, PAX8, PCBP3, PCDH7, PCDH9, PCMTD1, PDE1C, PDE2A, PDE4A, PDE4B, PDE4D, PDE6B, PDIA5, PDLIM5, PEAK1, PEG10, PELI2, PHF20, PI4K2A, PIAS1, PIEZO1, PIEZO2, PIGU, PIK3C2B, PITPNC1, PITPNM2, PITPNM3, PKD1L1, PKNOX2, PKP1, PLCB1, PLCB4, PLCE1, PLCG1, PLCH2, PLCXD3, PLEC, PLEKHA5, PLEKHA7, PNPLA7, PPFIA1, PPM1A, PPP2R2C, PPP2R3A, PPP6R3, PPTC7, PRDM10, PREX1, PRICKLE2, PRIM2, PRKCE, PRKD1, PRKG1, PRKN, PRP4K, PRPSAP1, PRR5, PRR5-ARHGAP8, PSD4, PSMA1, PSMB7, PSTPIP1, PSTPIP2, PTGES2, PTGFRN, PTK2B, PTPRD, PTPRG, PTPRK, PTPRO, PTPRQ, PXDN, PXDNL, PXK, PYROXD2, RAB11FIP4, RAB14, RAB27B, RAB30, RABGAP1L, RABGGTB, RAD18, RAD51B, RAD54B, RALGAPA2, RALY, RAP1A, RAPGEF1, RAPGEF2, RASAL2, RASGEF1C, RBFOX1, RBFOX2, RBFOX3, RBM47, RBPJ, RCOR1, RECK, RERG, RETREG1, RFLNA, RFX3, RFX8, RGL1, RGS17, RHBDL3, RHOBTB1, RHOF, RIC1, RMDN2, RMI2, RNF144A, RNF216, RNF43, RNPS1, ROBO1, ROBO2, ROCK2, ROPN1L, ROR1, RORA, RPL17, RPL17-C18orf32, RPS10-NUDT3, RPS6KA2, RPTOR, RRM1, RTL5, RTN4, RUBCN, RUNX1, RUNX1T1, RUNX3, RUVBL1, RXRA, SAMD12, SAMD4A, SAMD8, SAMSN1, SAP30BP, SBF2, SBNO2, SCFD2, SCN8A, SDK1, SDK2, SEMA3A, SEMA3D, SEMA4B, SEMA5A, SEPTIN8, SEPTIN9, SERINC5, SETBP1, SETMAR, SFT2D1, SGCD, SGCE, SGCZ, SGIP1, SGMS1, SGMS2, SH3BGR, SH3BP2, SH3D19, SH3PXD2A, SH3RF1, SHANK2, SHB, SHFL, SHROOM3, SIL1, SIPA1L1, SIPA1L3, SIRT5, SKAP1, SKAP2, SKI, SLC14A2, SLC19A1, SLC1A2, SLC20A2, SLC22A23, SLC24A3, SLC25A37, SLC27A1, SLC2A9, SLC38A12, SLC41A3, SLC44A1, SLC45A4, SLC4A4, SLC66A2, SLC67A1, SLC7A14, SLC8A1, SLC9A3, SLIT2, SMC4, SMG6, SMIM13, SMPD3, SMURF1, SMYD3, SNCA, SNCAIP, SND1, SNTB1, SNTB2, SNTG1, SNX29, SORBS2, SORCS1, SORCS2, SOX6, SP100, SPAG1, SPATS2, SPATS2L, SPOCK1, SPON1, SPSB1, SPTBN1, SRBD1, SRGAP3, SSBP3, SSH2, ST3GAL3, ST3GAL6, STAG1, STAG2, STARD13, STARD8, STAU2, STEAP1B, STIM1, STK24, STK3, STON1-GTF2A1L, STPG2, STX8, STXBP6, SUFU, SUGCT, SUMF1, SUSD6, SV2C, SVIL, SYN3, SYNDIG1, SYNE1, SYT6, SYTL3, SYVN1, TAF3, TAFA5, TANC2, TASP1, TBC1D10A, TBC1D16, TBC1D22A, TBC1D4, TBC1D7, TBL1X, TCF20, TCF7L2, TCIRG1, TEAD1, TEKTIP1, TENM2, TENM4, TERF2, TESC, TEX14, TEX2, TFEC, TGFBI, TGFBR3, THADA, THSD4, TIMM13, TIMM29, TJP1, TLN2, TMBIM6, TMCC1, TMCC2, TMEM131, TMEM273, TMEM45A, TMEM64, TMPRSS9, TMTC2, TNIK, TNS1, TNS3, TOGARAM2, TONSL, TOP1, TOX, TOX2, TPD52, TPD52L1, TPH2, TRAF3, TRAK1, TRAPPC9, TRIM59, TRIM6-TRIM34, TRIM7, TRIO, TRIP10, TRPC4AP, TRPS1, TSEN15, TSHZ2, TSNARE1, TSPAN4, TSPAN5, TTC19, TTC23, TTC27, TTC8, TULP4, TVP23C, TVP23C-CDRT4, TWIST1, TXNDC5, UBE2W, UBTD1, UGGT1, UNC13B, USP15, USP25, USP31, USP34, USP42, UST, UTP4, VAC14, VAPA, VAV2, VCL, VGLL4, VIT, VMP1, VOPP1, VPS13B, VPS13C, VPS35L, VRK2, VTI1A, VWA3B, VWF, WASF3, WDFY1, WDR25, WDR37, WDR70, WIPF1, WNK1, WWC3, WWOX, WWP2, XRCC4, XYLT1, ZBTB20, ZBTB7C, ZC3H18, ZC3H3, ZDHHC14, ZFAND3, ZFP41, ZFPM2, ZFR2, ZFTRAF1, ZFYVE28, ZHX3, ZMIZ1, ZNF185, ZNF385B, ZNF423, ZNF451, ZNF608, ZNF618, ZNF638, ZNRF1, ZNRF2, ZPLD1

Column: 12864_2021_7505_MOESM1_ESM.xlsx-Supp_T4_archaic_modern_human-Unnamed_2
Genes (318): ABCA3, ABI2, ACACA, ACSL3, ACSL6, ADAM7, ADCY3, ADCY5, ADGRE3, ADGRG6, AGPS, AK5, AKAP9, AKT3, ALCAM, ALDH1L1, AMZ1, ANKAR, ANKRD12, ANKRD31, ANKRD34C, ANKRD44, ANTXR2, AQR, ARHGAP17, ARID4B, ASPM, ASS1, ATP10D, ATP6V1H, B3GALT5, B3GLCT, B4GALT6, BCL2L1, BRWD1, C10orf71, C4orf36, CAAP1, CALCB, CALCRL, CASR, CBLB, CBLN2, CCDC88A, CCNG2, CDC42EP3, CDCA2, CDCA7L, CDH11, CDH2, CDKL3, CEP120, CEP85L, CFAP20DC, CHD6, CHST10, CIP2A, CLEC12A, CLIP4, CNNM2, CORO1C, CSTPP1, CUL1, CUL3, CYFIP2, CYP7B1, DCBLD2, DIP2B, DLG1, DLG5, DTD1, DZIP3, EEA1, EFCAB11, EFCAB6, EIF3E, ELMOD1, ELP3, EMC2, EML5, EMSY, ENTPD4, EPYC, ERMP1, ESM1, ESR2, ETFA, FAM124A, FAM13A, FDFT1, FEZ1, FIG4, FNDC1, FNIP1, FRYL, FTCDNL1, FUT9, GIGYF2, GLI4, GNAQ, GNG12, GPATCH8, GPD2, GPR156, GPR63, GPR75-ASB3, GPSM2, GSK3B, HBS1L, HEPH, HHLA2, HIF1A, HIP1R, HLA-DRB5, HM13, HMGCLL1, HNF4A, HOXA3, HS2ST1, HS3ST4, HYDIN, IFI16, IGSF22, IKZF2, IL1R1, INPP4A, INSC, KCNB2, KCNG2, KLHL32, KYNU, LAMA3, LAMC1, LARS2, LCLAT1, LITAF, LONP2, LRRC72, LRRFIP2, LRRIQ1, MAGI3, MAMDC2, MAN2A1, MAP2K5, MAP4K4, MAPRE2, MAST2, MCM5, MCU, MDFIC, MDN1, MEF2C, METTL8, MFSD6, MICU1, MID2, MIPOL1, MLIP, MMS22L, MRE11, MS4A4E, MTF1, MTF2, MTRR, MYH15, MYO18A, MYO7B, NAA35, NCK1, NCOA1, NCOR1, NEK1, NF1, NID2, NLRP1, NOL4, NPSR1, NRK, NSMCE2, OLFM3, OPRK1, OSBPL8, PAQR3, PARP8, PCDH11X, PCMTD1, PCNX1, PDE6B, PDE8B, PDGFD, PDHX, PDIA5, PDZD8, PEAK1, PEX5L, PIP5K1C, PKHD1L1, PKIB, PKP1, PLEC, PLEKHA5, POSTN, PPFIA1, PPFIA2, PPP1R12A, PRKG2, PRRC2C, PTPN2, PTPRZ1, QTRT2, RAB3GAP1, RABGAP1, RABGAP1L, RAD54B, RALGAPA1, RAP1A, RAP1GDS1, RAPGEF6, RASAL2, RASGEF1C, RBBP8, RBM26, RBM6, RFX8, RGS17, RIC1, RNF19A, RNGTT, RSRC1, RUVBL1, RYK, SART3, SCAPER, SCN8A, SEC22A, SETDB2, SGIP1, SH3BP2, SH3D19, SH3RF1, SIRPA, SKAP1, SKAP2, SLAIN1, SLC12A2, SLC15A5, SLC1A6, SLC2A9, SLC35D1, SLC35F1, SLC39A8, SLC41A3, SLC44A5, SLC66A2, SLF1, SMCHD1, SNTB2, SOX6, SPMIP4, SPTLC3, SRBD1, ST3GAL6, ST6GAL2, STAM2, STXBP4, SUGP2, SULT4A1, TANGO6, TBX15, TCIRG1, TEX14, TLCD4-RWDD3, TMBIM6, TMCC1, TMCC2, TMPRSS11F, TNS3, TP53BP1, TRPC3, TRPC4, TRPC4AP, TRRAP, TSPAN8, TVP23C, TVP23C-CDRT4, UBE2E3, UBE3A, UGT2A1, UGT2A2, UNC13B, USP15, UXS1, VPS13A, VPS13C, VSTM4, VTA1, VWC2, WARS2, WDR19, WDR44, XRCC4, YLPM1, ZBTB49, ZFAND3, ZFP28, ZFP41, ZFR, ZMYND11, ZNF148, ZNF277, ZNF346, ZNF451, ZNF470, ZNF652, ZNF675, ZPBP, ZRANB3, ZZEF1

Column: 12864_2021_7505_MOESM1_ESM.xlsx-Supp_T4_archaic_modern_human-Unnamed_3
Genes (965): AACS, AATF, ABCA3, ACACA, ACE2, ACLY, ACOT9, ACSBG1, ACSF2, ACSL3, ACSL6, ACSS2, ACSS3, ACTN4, ACTR3, ADAM10, ADAM23, ADAMTS8, ADAR, ADCY3, ADGRA2, AFAP1L2, AFF1, AFF4, AGBL5, AGMO, AGPAT3, AGPS, AIRE, AKAP1, AKAP12, AKT2, ALDH16A1, ALDH1L1, ALDH3A2, ALPK2, AMZ1, ANKRD12, ANKRD33B, ANKRD44, ANKRD46, ANO1, ANO4, ANTXR2, ANXA2, ANXA3, AOX1, AP1B1, AP1S2, AP4S1, APBA1, APCDD1, APOLD1, ARCN1, ARHGAP12, ARHGAP17, ARHGEF4, ARID4B, ARIH1, ARL6IP6, ARMC9, ARMH4, ARPIN-AP3S2, ARSB, ASB7, ASMTL, ASPDH, ASPM, ASXL2, ATAD2B, ATG16L1, ATG7, ATP1A1, ATP6V1E2, ATP7B, ATP8B2, ATP9B, ATRNL1, B4GALT6, BAAT, BAD, BAHD1, BANP, BCL11A, BCL2L1, BDNF, BEGAIN, BIN1, BLCAP, BMX, BORCS6, BPGM, BRF1, BRWD1, BST1, BSX, BTG1, BZW2, C11orf68, C15orf62, C16orf95, C17orf100, C18orf32, C19orf81, C1QTNF7, C1orf105, C1orf198, C4orf36, C8G, CACHD1, CACNA1A, CACNA1E, CACNA2D2, CACNB4, CACYBP, CADM2, CALM2, CAMK4, CAPS2, CARS2, CASP8, CAV2, CBLB, CBX2, CCDC110, CCDC120, CCDC167, CCDC40, CCDC6, CCDC81, CCNG2, CCNL1, CCNP, CCNT2, CCNYL1, CCP110, CD44, CD58, CD96, CDC42BPB, CDC42EP3, CDH11, CDH2, CDHR2, CDKL3, CDRT4, CENPA, CENPM, CEP128, CEP19, CEP68, CEP85L, CERS4, CFAP20DC, CHADL, CHAMP1, CHCHD3, CHD6, CHD7, CHD9, CHKA, CHRNB2, CHST3, CHSY1, CHSY3, CIBAR1, CIP2A, CLDN11, CLDN14, CLEC12A, CLEC3B, CLN6, CLTC, CNBD2, CNKSR3, CNNM1, CNP, CNTLN, COL15A1, COL17A1, COL1A2, COL5A2, COMMD1, COMMD10, COQ2, CORO1C, CORO2A, COX7A2L, CPNE7, CPOX, CRB1, CRB2, CREG1, CRELD2, CRYBG3, CRYM, CSK, CSTA, CTDSPL2, CTH, CTNND1, CTU2, CUEDC1, CUL1, CUL3, CXXC5, CYB5R2, CYB5R3, CYC1, CYFIP2, CYP27C1, DAGLA, DCAF10, DCLRE1C, DCP2, DCUN1D1, DDAH1, DDX19A, DENND3, DEPDC5, DGAT1, DGKD, DHX35, DIAPH3, DIP2B, DLG1, DLG5, DMRT1, DNAJA2, DNAJB1, DNAJC7, DNHD1, DNM3, DNMBP, DNMT3B, DOCK4, DRAP1, DSTYK, DUSP16, DYNC1I1, DZIP1, ECI2, EEF2, EEIG2, EFCAB11, EGLN1, EHF, EIF2B3, ELF5, ELL, ELL2, ELMOD1, ELP3, ELP4, EMC2, EML3, EML4, EMP1, ENPP2, ENTPD4, EPAS1, EPB41L5, EPC1, EPHA5, EPHB1, EPOR, EPS8L2, EPSTI1, EPYC, ERMP1, ERVFRD-1, ESM1, ESRP1, ESRRA, ETFA, ETS1, EXOG, EXOSC3, EXOSC7, EXPH5, F2RL2, FA2H, FAM13A, FAM186B, FAM53B, FBLIM1, FBLN1, FBLN7, FBXL17, FBXL2, FBXW8, FDFT1, FDXR, FEZ1, FEZ2, FGFR1, FGFR2, FGG, FHIP1A, FHIP2A, FICD, FLOT2, FLT3, FMC1-LUC7L2, FMNL1, FN1, FNIP1, FOXJ3, FRMPD2, FRYL, FSBP, FSD1L, FZR1, G3BP1, GAB1, GABRB3, GAK, GALNT1, GAREM1, GARRE1, GATAD2A, GATD1, GBF1, GDE1, GFRA1, GFRA2, GGA2, GHRHR, GIT2, GK5, GML, GNA11, GNAQ, GNAZ, GNG12, GNGT1, GOSR2, GPATCH8, GPD2, GPN3, GPR108, GPR156, GPR55, GPR63, GPR75-ASB3, GPRC5D, GPSM2, GRAMD1B, GRAP2, GRB14, GRHL1, GRIN2C, GRIN2D, GRIP1, GRPEL1, GRTP1, GSDMD, GSG1L, GSK3B, GSN, GTF2E2, GTF2F2, H1-8, H3-3B, HBP1, HBS1L, HELZ, HEPACAM, HEXIM2, HEY1, HHIPL1, HIF1A, HM13, HNF4A, HNRNPC, HOXA3, HOXA6, HOXB3, HRH1, HRH2, HS2ST1, HS6ST1, HSD17B12, HSF1, HSP90B1, HTR2C, HVCN1, ICA1L, ICE2, IDH2, IDI1, IDO2, IDS, IFI16, IFNK, IGFBP5, IGFBP7, IKZF2, IL16, IL1R2, IL4R, INAVA, ING1, INKA2, INPP4A, INPP5B, INSC, IP6K2, IPO9, IQCN, IRF2BPL, IRX5, ISCU, ITGAE, ITGBL1, ITM2C, ITSN2, JAK1, JDP2, JOSD2, JPH2, JPH4, KATNAL2, KCNAB2, KCND3, KCNE4, KCNJ1, KCTD19, KDM4B, KIAA0319L, KIAA0825, KIF13A, KIF6, KLF2, KLF7, KLHL28, KLHL32, KMT5A, KMT5B, KMT5C, KRI1, KRT15, KSR1, KYNU, LAMA3, LAMB1, LAMC2, LARP1, LARS2, LCA5L, LCLAT1, LEPR, LETM2, LIAS, LIMS1, LITAF, LLGL2, LMNTD2, LMOD3, LOXL1, LPIN1, LRBA, LRIG1, LRP12, LRP5, LRRC28, LRRC7, LRRC8D, LRRFIP2, LSM4, LSP1, LUC7L2, LUM, LYAR, LYRM4, LYST, MACO1, MACROD1, MAFK, MAGED1, MAGI3, MAMDC2, MAN1C1, MAN2A1, MAP2K5, MAP3K4, MAP3K8, MAP4K4, MAPK8IP1, MAPRE2, MAPRE3, MAST2, MATN2, MB, MCM4, MCU, MDM4, MED24, MED31, MEF2C, MESD, METTL25, METTL8, MFHAS1, MFSD2B, MFSD6, MICAL2, MICU1, MIDEAS, MINDY1, MLIP, MLXIP, MNAT1, MOCOS, MON2, MORC1, MORN1, MPHOSPH9, MRGPRG, MRPL39, MRPL50, MRPS25, MRPS9, MSH3, MSH4, MSRB3, MTF1, MTG1, MTMR9, MTRR, MTUS2, MXD4, MYH15, MYL12B, MYL2, MYO18A, MYO5B, N4BP1, NAB1, NACC1, NARS2, NAT9, NCK1, NCOA1, NCOA7, NDUFA10, NDUFS3, NDUFS8, NEK10, NF1, NFAM1, NFRKB, NFYC, NID2, NIFK, NIN, NIPBL, NLRP1, NNMT, NOS3, NOX5, NOXA1, NPAS2, NPTN, NRAP, NSMCE2, NUP85, NYNRIN, ODAD4, OSBPL1A, OTOG, OXR1, P2RY8, PACRG, PACS1, PADI4, PAK4, PALM2AKAP2, PAM16, PAOX, PAPSS1, PARD6B, PARP16, PATJ, PAWR, PAX3, PAX8, PBX4, PCMTD1, PCOLCE2, PDE4A, PDE6B, PDHX, PDIA5, PDIA6, PEAK1, PES1, PEX5L, PHF12, PHF20, PHF21A, PHLDB1, PI4KB, PICALM, PIGU, PIGW, PIK3C2B, PIP4K2A, PIP5K1C, PIPOX, PIR, PITPNB, PITX2, PKDCC, PKP1, PLAC1, PLCB3, PLCE1, PLCXD3, PLEKHA2, PLEKHA5, PLEKHA7, PLEKHA8, PLEKHG7, PLPP4, PLXND1, PNPLA8, POGZ, POLA2, POLD3, POLDIP2, POLR3H, PPFIA1, PPM1A, PPM1B, PPM1L, PPP1R12A, PPP2R2C, PPP2R3B, PRIM2, PRP4K, PRPF40A, PRRC2B, PSD4, PSMA1, PSTPIP1, PTCH1, PTGER2, PTGES2, PTGFRN, PTGS1, PTH1R, PTPA, PTPRE, PTPRO, PTPRU, PXDN, PXDNL, PXK, QKI, QPRT, RAB14, RAB21, RAB35, RABGAP1, RABGGTB, RAD54B, RAD9B, RAF1, RAP1A, RAP1GDS1, RASAL2, RASGEF1C, RASGRP1, RBBP8, RBFOX3, RBM12B, RBM39, RBM5, RBM6, RDX, RECQL5, RERG, REV1, RFX3, RFX8, RGL1, RGS17, RHAG, RHOF, RHOQ, RHOT1, RIC1, RMDN2, RNF19B, RNF216, RNPS1, ROCK2, RPL17, RPL17-C18orf32, RPL24, RPL37, RPL7L1, RPS10, RPS15, RPS19, RRM1, RSPH14, RSRC1, RTL5, RTN3, RUVBL1, RXFP1, RYK, SALL1, SAMD8, SARM1, SART3, SCN8A, SCYL1, SDK2, SEC16B, SEC61A1, SEMA3D, SENP8, SEPTIN4, SEPTIN8, SERINC5, SETD2, SETD5, SF3A2, SFPQ, SFXN5, SGIP1, SH3BGR, SH3BP2, SH3BP5, SH3D19, SH3RF1, SHANK1, SHARPIN, SHFL, SHPK, SIAH1, SIRT5, SIX2, SKAP1, SKAP2, SLC10A7, SLC11A2, SLC12A2, SLC16A9, SLC22A15, SLC25A13, SLC25A36, SLC2A9, SLC34A1, SLC34A3, SLC35F6, SLC39A8, SLC41A3, SLC43A2, SLC5A10, SLC66A2, SLC7A14, SLC9A3, SMC2, SMCHD1, SMURF1, SNAPC3, SNCA, SNCAIP, SNTB2, SNTN, SNX10, SNX13, SNX24, SNX7, SORBS3, SORL1, SOSTDC1, SOX6, SP100, SPAG1, SPART, SPINT1, SPIRE1, SPMIP4, SPRY4, SPTLC3, SRBD1, SRCIN1, SREBF2, SRGAP3, SRP72, ST3GAL6, ST6GALNAC3, STAG2, STARD13, STK11IP, STK24, STK4, STON1-GTF2A1L, STPG2, STPG4, STRN4, STXBP4, SUFU, SUSD6, SWSAP1, SYMPK, SYNDIG1, SYNE2, SYT3, TAB1, TAB2, TAC3, TACO1, TAF4, TANGO6, TAS1R3, TBC1D10A, TBC1D2B, TBC1D4, TBCE, TBX15, TCHP, TCIRG1, TECR, TEKT3, TENT5A, TERF2, TEX14, TFCP2, TFCP2L1, TFEC, TFG, TGFBI, THRA, THRAP3, TIPE3, TLK1, TM9SF1, TMBIM6, TMCC1, TMCC2, TMEM131, TMEM176A, TMEM217, TMEM232, TMEM44, TMEM45A, TMEM80, TMOD3, TMX1, TNFAIP1, TNFRSF1A, TNKS, TNNT3, TOGARAM1, TONSL, TOP3A, TOX3, TP53I13, TPH2, TPRN, TRABD2B, TRAPPC10, TRIB3, TRIM25, TRIM6, TRIM6-TRIM34, TRIM7, TRIP10, TRPC3, TRPC4, TRPV2, TRRAP, TRUB1, TSC22D2, TSHR, TSNARE1, TSPAN3, TTC19, TTC23, TTC8, TTL, TUBGCP2, TUFT1, TVP23C, TVP23C-CDRT4, TXNDC11, TXNL4A, UBE2B, UBE2D1, UBE2E3, UBE2W, UBE3A, UBTD1, UHRF2, UNC13B, UNC5C, UPB1, UPF3A, URB1, USP15, USP42, USP9X, UTP4, UXS1, VAMP4, VANGL1, VASN, VDAC2, VIT, VMA12, VPS13C, VPS26C, VPS28, VPS35L, VRTN, VWA2, VWA3B, VWC2, VWDE, WARS2, WASF3, WBP1L, WDR19, WDR37, WDR43, WWC3, XKR6, XPNPEP1, XRCC4, XRN2, YTHDF2, ZBTB11, ZBTB2, ZBTB49, ZC3H18, ZC3H3, ZDHHC14, ZDHHC9, ZFAND3, ZMAT3, ZMAT5, ZMYM2, ZNF185, ZNF219, ZNF234, ZNF277, ZNF292, ZNF341, ZNF385B, ZNF436, ZNF451, ZNF490, ZNF57, ZNF692, ZNF704, ZNF800, ZNRF2, ZPBP, ZRANB3
